Paper: PMC12372490
Gene lists read by software from the paper's tables and supplementary files (Rummagene). Names were converted to human gene symbols, whatever the organism studied; row order is not kept.

Column: KONI_A_2546406_SM8721.docx-0-Unnamed_0
Genes (5): C2, C3, C4A, C5, C6
